Gene lists read by software from the paper's tables and supplementary files (Rummagene). Names were converted to human gene symbols, whatever the organism studied; row order is not kept.

Genes (7): NCOR1, PIK3CA, KMT2C, SMAD4, GATA3, MAP2K4, TP53
Column: mmc1.xlsx-1c_potentialDrivers_Amps_HDs-Unnamed_8
Caption: with germline mutations in the breast cancer predisposition genes BRCA1 (five) and BRCA2 (four) (**Table S1**)  Table S1. Tables S1–S1e

Genes (8): NCOR1, PIK3CA, GATA3, MAP2K4, SMAD4, KMT2D, TP53, KMT2C
Column: mmc1.xlsx-1c_potentialDrivers_Amps_HDs-Unnamed_9
Caption: with germline mutations in the breast cancer predisposition genes BRCA1 (five) and BRCA2 (four) (**Table S1**)  Table S1. Tables S1–S1e

Paper: PMC3414841
